Paper: PMC9524291
Source: Rummagene, which extracts columns of genes from supplementary tables. Genes are given as human symbols even where the study used another organism, and not in the table's order.

Column: crc-21-0148-s06.xlsx-S5A_E0771_tumors-Unnamed_8
Caption: the response was sustained through day 12 or was not (i.e., transient; Fig. 6B; **Supplementary Table S5A and S5B**)  Table S5. RNAseq analysis of E0771 tumors, with vs without CPA treatment  Click here for additional data file
Genes (56): MEIOB, CCL7, MPEG1, IRF7, GBP6, SLFN5, GBP5, TRIM14, ZBP1, PSMB10, PYHIN1, FAS, CLEC2D, CCL2, SP110, RSAD2, TLR3, GBP2, IFIT3, GBP4, LY6S, MX1, LIPG, TNFSF10, TMEM140, IFIT1, HERC6, TCIRG1, HAP1, EPSTI1, C4B, APOL6, IRF5, OAS2, CXCL10, MNDA, RNASEL, OSMR, APOBEC1, PIWIL4, RTP4, OASL, LY6D, MX2, UBA7, HELZ2, GBP3, CFB, CD274, NOS2, TLR2, IFI44, DDX60, XAF1, ISG15, STAT1
